Paper: PMC5341421
Gene lists read by software from the paper's tables and supplementary files (Rummagene). Names were converted to human gene symbols, whatever the organism studied; row order is not kept.

Column: 12859_2017_1562_MOESM10_ESM.xls-VALIDATION_DATASET-GENE; 12859_2017_1562_MOESM14_ESM.xls-ALL-Gene; 12859_2017_1562_MOESM8_ESM.xls-CI-GENE; 12859_2017_1562_MOESM5_ESM.xls-TRAINING_SET-GENE; 12859_2017_1562_MOESM5_ESM.xls-VALIDATION_SET-GENE; and 2 more
Genes (13): MT-ATP6, MT-ATP8, MT-CO1, MT-CO2, MT-CO3, MT-CYB, MT-ND1, MT-ND2, MT-ND3, MT-ND4, MT-ND4L, MT-ND5, MT-ND6

Column: 12859_2017_1562_MOESM12_ESM.xls-doubtful_mutations-Gene
Genes (10): MT-ATP6, MT-ATP8, MT-CO1, MT-CO3, MT-CYB, MT-ND1, MT-ND2, MT-ND4L, MT-ND5, MT-ND6
